Paper: PMC7131892 (part 63 of 222)
Gene lists read by software from the paper's tables and supplementary files (Rummagene). Names were converted to human gene symbols, whatever the organism studied; row order is not kept.

Column: NIHMS1554664-supplement-Sup_DataSet_5.xlsx-GO_MS-Unnamed_390
Caption: top of the list by performing an incremental enrichment analysis (Methods, see Supplementary Data 4–**5**)  Supplementary Data 5 Gene ontologies of brain disorder risk genes based on cMAGMA
Genes (9): AVPR1A, CCNYL1, CSRP2, ERBB4, GBA1, GPR62, HOXC5, RMI1, UBE2N

Column: NIHMS1554664-supplement-Sup_DataSet_5.xlsx-GO_MS-Unnamed_391
Caption: top of the list by performing an incremental enrichment analysis (Methods, see Supplementary Data 4–**5**)  Supplementary Data 5 Gene ontologies of brain disorder risk genes based on cMAGMA
Genes (9): BAG5, BAIAP2, CAPZA3, CDH4, KLHL11, NPPC, RAP2B, RARG, SHARPIN

Column: NIHMS1554664-supplement-Sup_DataSet_5.xlsx-GO_MS-Unnamed_392
Caption: top of the list by performing an incremental enrichment analysis (Methods, see Supplementary Data 4–**5**)  Supplementary Data 5 Gene ontologies of brain disorder risk genes based on cMAGMA
Genes (9): FOXS1, FRS2, GAK, GPR135, PLD6, PYGO2, RAD23A, SP3, YES1

Column: NIHMS1554664-supplement-Sup_DataSet_5.xlsx-GO_MS-Unnamed_393
Caption: top of the list by performing an incremental enrichment analysis (Methods, see Supplementary Data 4–**5**)  Supplementary Data 5 Gene ontologies of brain disorder risk genes based on cMAGMA
Genes (9): DMRT2, GADD45GIP1, GAS1, ILK, MIGA1, PROK2, RHOG, SHARPIN, SLC9A9

Column: NIHMS1554664-supplement-Sup_DataSet_5.xlsx-GO_MS-Unnamed_394
Caption: top of the list by performing an incremental enrichment analysis (Methods, see Supplementary Data 4–**5**)  Supplementary Data 5 Gene ontologies of brain disorder risk genes based on cMAGMA
Genes (9): ANXA2, BHLHA15, IHH, MAPK7, PHLDA2, RPLP2, SHARPIN, SOCS4, STOX2

Column: NIHMS1554664-supplement-Sup_DataSet_5.xlsx-GO_MS-Unnamed_395
Caption: top of the list by performing an incremental enrichment analysis (Methods, see Supplementary Data 4–**5**)  Supplementary Data 5 Gene ontologies of brain disorder risk genes based on cMAGMA
Genes (9): AP2A2, CD151, CIP2A, FZD2, HES3, PLAG1, PRKCB, TMEM102, ZNRF2

Column: NIHMS1554664-supplement-Sup_DataSet_5.xlsx-GO_MS-Unnamed_396
Caption: top of the list by performing an incremental enrichment analysis (Methods, see Supplementary Data 4–**5**)  Supplementary Data 5 Gene ontologies of brain disorder risk genes based on cMAGMA
Genes (9): ATG9B, DIPK2A, EIF5A2, HEG1, MAP6D1, NECTIN3, PLK1, TBK1, YOD1

Column: NIHMS1554664-supplement-Sup_DataSet_5.xlsx-GO_MS-Unnamed_397
Caption: top of the list by performing an incremental enrichment analysis (Methods, see Supplementary Data 4–**5**)  Supplementary Data 5 Gene ontologies of brain disorder risk genes based on cMAGMA
Genes (9): FLII, HOXB2, ICA1L, MRPL14, RGMA, RNF41, SIAH2, SMAD3, VPS33B

Column: NIHMS1554664-supplement-Sup_DataSet_5.xlsx-GO_MS-Unnamed_398
Caption: top of the list by performing an incremental enrichment analysis (Methods, see Supplementary Data 4–**5**)  Supplementary Data 5 Gene ontologies of brain disorder risk genes based on cMAGMA
Genes (9): CAV3, COA4, GPRC5B, H2AC25, LIG4, PLEC, RAB11B, SPDYA, UBA7

Column: NIHMS1554664-supplement-Sup_DataSet_5.xlsx-GO_MS-Unnamed_399
Caption: top of the list by performing an incremental enrichment analysis (Methods, see Supplementary Data 4–**5**)  Supplementary Data 5 Gene ontologies of brain disorder risk genes based on cMAGMA
Genes (9): ATP6V0A2, CRK, FRAT2, GAK, GLMN, MX2, NPLOC4, PLCB1, ZNF148

Column: NIHMS1554664-supplement-Sup_DataSet_5.xlsx-GO_MS-Unnamed_400
Caption: top of the list by performing an incremental enrichment analysis (Methods, see Supplementary Data 4–**5**)  Supplementary Data 5 Gene ontologies of brain disorder risk genes based on cMAGMA
Genes (9): CALR, CAV3, COA5, HGS, MRPS23, NDN, NOD2, RPL39L, SMAD2

Column: NIHMS1554664-supplement-Sup_DataSet_5.xlsx-GO_MS-Unnamed_401
Caption: top of the list by performing an incremental enrichment analysis (Methods, see Supplementary Data 4–**5**)  Supplementary Data 5 Gene ontologies of brain disorder risk genes based on cMAGMA
Genes (9): ATG9B, CDC42EP4, COA3, FOSL1, NOG, PMEL, RAB8A, SFMBT1, TTC3

Column: NIHMS1554664-supplement-Sup_DataSet_5.xlsx-GO_MS-Unnamed_402
Caption: top of the list by performing an incremental enrichment analysis (Methods, see Supplementary Data 4–**5**)  Supplementary Data 5 Gene ontologies of brain disorder risk genes based on cMAGMA
Genes (9): ANKFY1, CDH5, EEF2, FOXC2, FOXL2, MTA1, POC1A, RNF41, UQCR10

Column: NIHMS1554664-supplement-Sup_DataSet_5.xlsx-GO_MS-Unnamed_403
Caption: top of the list by performing an incremental enrichment analysis (Methods, see Supplementary Data 4–**5**)  Supplementary Data 5 Gene ontologies of brain disorder risk genes based on cMAGMA
Genes (9): CDK5R1, CTNNB1, FZD2, HMGB2, LAMP1, MRPS11, PLA2G6, SLIT3, ZNRF3

Column: NIHMS1554664-supplement-Sup_DataSet_5.xlsx-GO_MS-Unnamed_404
Caption: top of the list by performing an incremental enrichment analysis (Methods, see Supplementary Data 4–**5**)  Supplementary Data 5 Gene ontologies of brain disorder risk genes based on cMAGMA
Genes (9): ADAD1, FBXL7, IRX5, IST1, MAP4K2, NDUFA12, PIP5K1C, POU3F2, SCRIB

Column: NIHMS1554664-supplement-Sup_DataSet_5.xlsx-GO_MS-Unnamed_405
Caption: top of the list by performing an incremental enrichment analysis (Methods, see Supplementary Data 4–**5**)  Supplementary Data 5 Gene ontologies of brain disorder risk genes based on cMAGMA
Genes (9): BACE1, HPGD, IMMP2L, KLHL25, MRPL41, OXTR, SACK1B, SEC24C, SLITRK6

Column: NIHMS1554664-supplement-Sup_DataSet_5.xlsx-GO_MS-Unnamed_406
Caption: top of the list by performing an incremental enrichment analysis (Methods, see Supplementary Data 4–**5**)  Supplementary Data 5 Gene ontologies of brain disorder risk genes based on cMAGMA
Genes (9): BTBD9, DEAF1, GDF9, MLKL, MRPS16, NDUFA6, NPM1, TPCN1, WT1

Column: NIHMS1554664-supplement-Sup_DataSet_5.xlsx-GO_MS-Unnamed_407
Caption: top of the list by performing an incremental enrichment analysis (Methods, see Supplementary Data 4–**5**)  Supplementary Data 5 Gene ontologies of brain disorder risk genes based on cMAGMA
Genes (9): ADGRB1, CAVIN2, DSCAML1, HSF1, LAMTOR4, MRPL54, PRKN, PTTG1, UBE2G2

Column: NIHMS1554664-supplement-Sup_DataSet_5.xlsx-GO_MS-Unnamed_408
Caption: top of the list by performing an incremental enrichment analysis (Methods, see Supplementary Data 4–**5**)  Supplementary Data 5 Gene ontologies of brain disorder risk genes based on cMAGMA
Genes (9): BTBD6, FNTA, FOXL2, GRB2, LRRK2, MAPK11, PGAM2, TIGIT, UBE2L3

Column: NIHMS1554664-supplement-Sup_DataSet_5.xlsx-GO_MS-Unnamed_409
Caption: top of the list by performing an incremental enrichment analysis (Methods, see Supplementary Data 4–**5**)  Supplementary Data 5 Gene ontologies of brain disorder risk genes based on cMAGMA
Genes (9): CIB1, LITAF, NDUFA13, RIC8A, SOX17, STAT3, SYNM, USP18, ZFP36L1

Column: NIHMS1554664-supplement-Sup_DataSet_5.xlsx-GO_MS-Unnamed_410
Caption: top of the list by performing an incremental enrichment analysis (Methods, see Supplementary Data 4–**5**)  Supplementary Data 5 Gene ontologies of brain disorder risk genes based on cMAGMA
Genes (9): ADAM9, DEFB1, FES, GATA2, HSF1, MVB12B, PRKN, PTCH1, UBL4B

Column: NIHMS1554664-supplement-Sup_DataSet_5.xlsx-GO_MS-Unnamed_411
Caption: top of the list by performing an incremental enrichment analysis (Methods, see Supplementary Data 4–**5**)  Supplementary Data 5 Gene ontologies of brain disorder risk genes based on cMAGMA
Genes (9): ANXA2, AP2A1, LYRM7, NKX2-6, PRKN, PSMD13, RXRA, SUN1, TNIP2

Column: NIHMS1554664-supplement-Sup_DataSet_5.xlsx-GO_MS-Unnamed_412
Caption: top of the list by performing an incremental enrichment analysis (Methods, see Supplementary Data 4–**5**)  Supplementary Data 5 Gene ontologies of brain disorder risk genes based on cMAGMA
Genes (8): ALX1, ANXA6, MAPT, MRPL30, NOS3, RPS17, TRIM49, UBE2L3

Column: NIHMS1554664-supplement-Sup_DataSet_5.xlsx-GO_MS-Unnamed_413
Caption: top of the list by performing an incremental enrichment analysis (Methods, see Supplementary Data 4–**5**)  Supplementary Data 5 Gene ontologies of brain disorder risk genes based on cMAGMA
Genes (9): CADM1, CCK, DIO3, FZD2, GRM5, MRPL40, SHTN1, SLC4A2, ZNRF1

Column: NIHMS1554664-supplement-Sup_DataSet_5.xlsx-GO_MS-Unnamed_414
Caption: top of the list by performing an incremental enrichment analysis (Methods, see Supplementary Data 4–**5**)  Supplementary Data 5 Gene ontologies of brain disorder risk genes based on cMAGMA
Genes (9): CTNNA3, DCC, HOXC9, IRAK4, IRS1, KIF18B, SLC4A5, UBE2H, WASHC5

Column: NIHMS1554664-supplement-Sup_DataSet_5.xlsx-GO_MS-Unnamed_415
Caption: top of the list by performing an incremental enrichment analysis (Methods, see Supplementary Data 4–**5**)  Supplementary Data 5 Gene ontologies of brain disorder risk genes based on cMAGMA
Genes (9): FHL3, FZD9, KIF24, ROR2, SCRIB, SLC29A3, SPMIP6, TRPV2, USP7

Column: NIHMS1554664-supplement-Sup_DataSet_5.xlsx-GO_MS-Unnamed_416
Caption: top of the list by performing an incremental enrichment analysis (Methods, see Supplementary Data 4–**5**)  Supplementary Data 5 Gene ontologies of brain disorder risk genes based on cMAGMA
Genes (9): ACTG1, LIAT1, LRRK2, NTRK1, PRKACG, RGS14, SEMA4D, SETD2, TMPRSS6

Column: NIHMS1554664-supplement-Sup_DataSet_5.xlsx-GO_MS-Unnamed_417
Caption: top of the list by performing an incremental enrichment analysis (Methods, see Supplementary Data 4–**5**)  Supplementary Data 5 Gene ontologies of brain disorder risk genes based on cMAGMA
Genes (9): ARC, BLOC1S2, CLN3, EFNA5, HELT, KDM1B, PHLDA2, PTAFR, SUMO2

Column: NIHMS1554664-supplement-Sup_DataSet_5.xlsx-GO_MS-Unnamed_418
Caption: top of the list by performing an incremental enrichment analysis (Methods, see Supplementary Data 4–**5**)  Supplementary Data 5 Gene ontologies of brain disorder risk genes based on cMAGMA
Genes (9): ATP2A1, H1-0, KCTD21, NPR1, NRN1L, PKP3, RGMA, SCAMP5, STRBP

Column: NIHMS1554664-supplement-Sup_DataSet_5.xlsx-GO_MS-Unnamed_419
Caption: top of the list by performing an incremental enrichment analysis (Methods, see Supplementary Data 4–**5**)  Supplementary Data 5 Gene ontologies of brain disorder risk genes based on cMAGMA
Genes (9): AGRN, ARID2, HINT1, HOXB4, INPP5F, RNF222, SDHAF3, SOHLH1, UBOX5

Column: NIHMS1554664-supplement-Sup_DataSet_5.xlsx-GO_MS-Unnamed_420
Caption: top of the list by performing an incremental enrichment analysis (Methods, see Supplementary Data 4–**5**)  Supplementary Data 5 Gene ontologies of brain disorder risk genes based on cMAGMA
Genes (9): FHIT, FLRT2, HMGB1, INPP5B, LIMS1, METTL3, RIPPLY3, TOMM7, ZP3

Column: NIHMS1554664-supplement-Sup_DataSet_5.xlsx-GO_MS-Unnamed_421
Caption: top of the list by performing an incremental enrichment analysis (Methods, see Supplementary Data 4–**5**)  Supplementary Data 5 Gene ontologies of brain disorder risk genes based on cMAGMA
Genes (9): CEP57, KIF19, LMLN, MAP3K2, NOG, OSTN, SIAH1, SNX2, TOMM20L

Column: NIHMS1554664-supplement-Sup_DataSet_5.xlsx-GO_MS-Unnamed_422
Caption: top of the list by performing an incremental enrichment analysis (Methods, see Supplementary Data 4–**5**)  Supplementary Data 5 Gene ontologies of brain disorder risk genes based on cMAGMA
Genes (9): ANAPC7, ASCL2, FZD9, HTT, JAM3, NOXO1, P4HB, RAB12, YWHAG

Column: NIHMS1554664-supplement-Sup_DataSet_5.xlsx-GO_MS-Unnamed_423
Caption: top of the list by performing an incremental enrichment analysis (Methods, see Supplementary Data 4–**5**)  Supplementary Data 5 Gene ontologies of brain disorder risk genes based on cMAGMA
Genes (9): APOD, ATG7, MMP1, MVB12B, PIP5K1C, SLC48A1, SMAD1, SPATA19, TBX1

Column: NIHMS1554664-supplement-Sup_DataSet_5.xlsx-GO_MS-Unnamed_424
Caption: top of the list by performing an incremental enrichment analysis (Methods, see Supplementary Data 4–**5**)  Supplementary Data 5 Gene ontologies of brain disorder risk genes based on cMAGMA
Genes (9): ARID2, ATF7, DPCD, GDF3, LEPROT, PPP1CC, RGPD4, SPG7, TOMM7

Column: NIHMS1554664-supplement-Sup_DataSet_5.xlsx-GO_MS-Unnamed_425
Caption: top of the list by performing an incremental enrichment analysis (Methods, see Supplementary Data 4–**5**)  Supplementary Data 5 Gene ontologies of brain disorder risk genes based on cMAGMA
Genes (9): AP1G2, ARRDC1, DNM3, KIF5B, MRPL21, NF2, SOCS3, STK40, TBATA

Column: NIHMS1554664-supplement-Sup_DataSet_5.xlsx-GO_MS-Unnamed_426
Caption: top of the list by performing an incremental enrichment analysis (Methods, see Supplementary Data 4–**5**)  Supplementary Data 5 Gene ontologies of brain disorder risk genes based on cMAGMA
Genes (9): CHP1, HTT, JAG2, MARCHF5, NACA, PCBP2, PPM1D, SGPL1, VPS16

Column: NIHMS1554664-supplement-Sup_DataSet_5.xlsx-GO_MS-Unnamed_427
Caption: top of the list by performing an incremental enrichment analysis (Methods, see Supplementary Data 4–**5**)  Supplementary Data 5 Gene ontologies of brain disorder risk genes based on cMAGMA
Genes (9): CATSPER2, CAVIN3, HSF1, PSMD12, SPRY4, STMN3, TFDP1, UBA52, XRCC2

Column: NIHMS1554664-supplement-Sup_DataSet_5.xlsx-GO_MS-Unnamed_428
Caption: top of the list by performing an incremental enrichment analysis (Methods, see Supplementary Data 4–**5**)  Supplementary Data 5 Gene ontologies of brain disorder risk genes based on cMAGMA
Genes (9): ADARB1, ATG7, CPTP, INKA1, MARF1, PEAK3, PKIA, TOPORS, UBL5

Column: NIHMS1554664-supplement-Sup_DataSet_5.xlsx-GO_MS-Unnamed_429
Caption: top of the list by performing an incremental enrichment analysis (Methods, see Supplementary Data 4–**5**)  Supplementary Data 5 Gene ontologies of brain disorder risk genes based on cMAGMA
Genes (9): DIO3, ELANE, FOCAD, PLEKHM1, PLK1, SMURF1, SOCS5, SVIP, ZFP36L1

Column: NIHMS1554664-supplement-Sup_DataSet_5.xlsx-GO_MS-Unnamed_430
Caption: top of the list by performing an incremental enrichment analysis (Methods, see Supplementary Data 4–**5**)  Supplementary Data 5 Gene ontologies of brain disorder risk genes based on cMAGMA
Genes (9): DDRGK1, DMBX1, DPP4, MEI1, OPA1, PARVB, PGA4, PGAM1, PTCH1

Column: NIHMS1554664-supplement-Sup_DataSet_5.xlsx-GO_MS-Unnamed_431
Caption: top of the list by performing an incremental enrichment analysis (Methods, see Supplementary Data 4–**5**)  Supplementary Data 5 Gene ontologies of brain disorder risk genes based on cMAGMA
Genes (9): BCL2L1, MYH6, PGA3, PPIA, RXRA, SPTAN1, SREBF2, STYX, SUN5

Column: NIHMS1554664-supplement-Sup_DataSet_5.xlsx-GO_MS-Unnamed_432
Caption: top of the list by performing an incremental enrichment analysis (Methods, see Supplementary Data 4–**5**)  Supplementary Data 5 Gene ontologies of brain disorder risk genes based on cMAGMA
Genes (9): EVL, INF2, MRPL42, PLCD1, PSAP, PTEN, TBC1D21, TLR9, WWP2

Column: NIHMS1554664-supplement-Sup_DataSet_5.xlsx-GO_MS-Unnamed_433
Caption: top of the list by performing an incremental enrichment analysis (Methods, see Supplementary Data 4–**5**)  Supplementary Data 5 Gene ontologies of brain disorder risk genes based on cMAGMA
Genes (9): AFAP1, ASPH, COX20, FOXD3, GPX4, ITSN2, RPS7, SMURF1, TICAM2

Column: NIHMS1554664-supplement-Sup_DataSet_5.xlsx-GO_MS-Unnamed_434
Caption: top of the list by performing an incremental enrichment analysis (Methods, see Supplementary Data 4–**5**)  Supplementary Data 5 Gene ontologies of brain disorder risk genes based on cMAGMA
Genes (9): DLL1, FRMD5, IFT140, KLHL26, MME, PLA2G4B, UBE2J1, UQCC3, UVRAG

Column: NIHMS1554664-supplement-Sup_DataSet_5.xlsx-GO_MS-Unnamed_435
Caption: top of the list by performing an incremental enrichment analysis (Methods, see Supplementary Data 4–**5**)  Supplementary Data 5 Gene ontologies of brain disorder risk genes based on cMAGMA
Genes (9): AJAP1, CTR9, DZIP3, KMT2D, MESP2, QARS1, SDHAF1, SMURF1, UBAP1L

Column: NIHMS1554664-supplement-Sup_DataSet_5.xlsx-GO_MS-Unnamed_436
Caption: top of the list by performing an incremental enrichment analysis (Methods, see Supplementary Data 4–**5**)  Supplementary Data 5 Gene ontologies of brain disorder risk genes based on cMAGMA
Genes (9): AXL, CAPZA2, CHMP4A, DNAJC19, PDLIM7, RAD9A, SMURF1, TRIM13, ZP3

Column: NIHMS1554664-supplement-Sup_DataSet_5.xlsx-GO_MS-Unnamed_437
Caption: top of the list by performing an incremental enrichment analysis (Methods, see Supplementary Data 4–**5**)  Supplementary Data 5 Gene ontologies of brain disorder risk genes based on cMAGMA
Genes (9): ANXA6, CSNK1E, CTNNB1, INS, MLLT11, NBEA, RRP7A, SREBF2, ZNF830

Column: NIHMS1554664-supplement-Sup_DataSet_5.xlsx-GO_MS-Unnamed_438
Caption: top of the list by performing an incremental enrichment analysis (Methods, see Supplementary Data 4–**5**)  Supplementary Data 5 Gene ontologies of brain disorder risk genes based on cMAGMA
Genes (9): CHMP1B, DNLZ, IGF2R, LIME1, MTOR, PAFAH1B2, PAX5, RELA, UBXN2B

Column: NIHMS1554664-supplement-Sup_DataSet_5.xlsx-GO_MS-Unnamed_439
Caption: top of the list by performing an incremental enrichment analysis (Methods, see Supplementary Data 4–**5**)  Supplementary Data 5 Gene ontologies of brain disorder risk genes based on cMAGMA
Genes (9): MRPL38, PCBP2, PGA5, RHOD, SELENOM, SEPTIN2, SIAH3, SULF2, SYNJ2BP

Column: NIHMS1554664-supplement-Sup_DataSet_5.xlsx-GO_MS-Unnamed_440
Caption: top of the list by performing an incremental enrichment analysis (Methods, see Supplementary Data 4–**5**)  Supplementary Data 5 Gene ontologies of brain disorder risk genes based on cMAGMA
Genes (9): CKS1B, GH1, GJE1, MRPL53, PLXNB2, SVIL, TXNDC2, UBA52, VDAC1

Column: NIHMS1554664-supplement-Sup_DataSet_5.xlsx-GO_MS-Unnamed_441
Caption: top of the list by performing an incremental enrichment analysis (Methods, see Supplementary Data 4–**5**)  Supplementary Data 5 Gene ontologies of brain disorder risk genes based on cMAGMA
Genes (8): DCTN1, DPP4, GIGYF2, ING2, MAP3K11, NDUFS3, USP17L30, XRCC2

Column: NIHMS1554664-supplement-Sup_DataSet_5.xlsx-GO_MS-Unnamed_442
Caption: top of the list by performing an incremental enrichment analysis (Methods, see Supplementary Data 4–**5**)  Supplementary Data 5 Gene ontologies of brain disorder risk genes based on cMAGMA
Genes (8): ADAM29, BMPR2, LEPROT, NF1, PARVA, PRSS1, RNF103, TRIB1

Column: NIHMS1554664-supplement-Sup_DataSet_5.xlsx-GO_MS-Unnamed_443
Caption: top of the list by performing an incremental enrichment analysis (Methods, see Supplementary Data 4–**5**)  Supplementary Data 5 Gene ontologies of brain disorder risk genes based on cMAGMA
Genes (8): ADAM18, CEBPA, CNEP1R1, CSPG4, MBD5, MYH6, RPL37A, SLC35F6

Column: NIHMS1554664-supplement-Sup_DataSet_5.xlsx-GO_MS-Unnamed_444
Caption: top of the list by performing an incremental enrichment analysis (Methods, see Supplementary Data 4–**5**)  Supplementary Data 5 Gene ontologies of brain disorder risk genes based on cMAGMA
Genes (8): ANKRD49, COLQ, FIS1, HOXC6, JUP, NRAP, UBAP1L, VDAC1

Column: NIHMS1554664-supplement-Sup_DataSet_5.xlsx-GO_MS-Unnamed_445
Caption: top of the list by performing an incremental enrichment analysis (Methods, see Supplementary Data 4–**5**)  Supplementary Data 5 Gene ontologies of brain disorder risk genes based on cMAGMA
Genes (7): CIMAP3, HES5, MRPL23, PDILT, RPL12, RTL10, SYT3

Column: NIHMS1554664-supplement-Sup_DataSet_5.xlsx-GO_MS-Unnamed_446
Caption: top of the list by performing an incremental enrichment analysis (Methods, see Supplementary Data 4–**5**)  Supplementary Data 5 Gene ontologies of brain disorder risk genes based on cMAGMA
Genes (7): ELSPBP1, FIS1, MPZL1, PHB2, PLXNA4, ZBTB4, ZNF335

Column: NIHMS1554664-supplement-Sup_DataSet_5.xlsx-GO_MS-Unnamed_447
Caption: top of the list by performing an incremental enrichment analysis (Methods, see Supplementary Data 4–**5**)  Supplementary Data 5 Gene ontologies of brain disorder risk genes based on cMAGMA
Genes (7): BNC1, CTNND1, ERCC6, GCSAM, SIAH3, VPS16, ZNF568

Column: NIHMS1554664-supplement-Sup_DataSet_5.xlsx-GO_MS-Unnamed_448
Caption: top of the list by performing an incremental enrichment analysis (Methods, see Supplementary Data 4–**5**)  Supplementary Data 5 Gene ontologies of brain disorder risk genes based on cMAGMA
Genes (6): BRSK2, DLL1, FNIP1, GPX1, IRGM, ZNF35

Column: NIHMS1554664-supplement-Sup_DataSet_5.xlsx-GO_MS-Unnamed_449
Caption: top of the list by performing an incremental enrichment analysis (Methods, see Supplementary Data 4–**5**)  Supplementary Data 5 Gene ontologies of brain disorder risk genes based on cMAGMA
Genes (6): CRTAP, CTBP2, CTR9, MRPS17, PAM16, RPL10A

Column: NIHMS1554664-supplement-Sup_DataSet_5.xlsx-GO_MS-Unnamed_450
Caption: top of the list by performing an incremental enrichment analysis (Methods, see Supplementary Data 4–**5**)  Supplementary Data 5 Gene ontologies of brain disorder risk genes based on cMAGMA
Genes (7): FANCG, PDXP, SPATA24, TGM2, TRAF6, TWF2, ZNF830

Column: NIHMS1554664-supplement-Sup_DataSet_5.xlsx-GO_MS-Unnamed_451
Caption: top of the list by performing an incremental enrichment analysis (Methods, see Supplementary Data 4–**5**)  Supplementary Data 5 Gene ontologies of brain disorder risk genes based on cMAGMA
Genes (7): BMPR2, DCTN2, FOXA3, MRPL20, NDUFAF8, STIMATE-MUSTN1, ZNF358

Column: NIHMS1554664-supplement-Sup_DataSet_5.xlsx-GO_MS-Unnamed_452
Caption: top of the list by performing an incremental enrichment analysis (Methods, see Supplementary Data 4–**5**)  Supplementary Data 5 Gene ontologies of brain disorder risk genes based on cMAGMA
Genes (7): ATG13, GTSF1, LAYN, MRPL33, PET100, PRKDC, RIPPLY2

Column: NIHMS1554664-supplement-Sup_DataSet_5.xlsx-GO_MS-Unnamed_453
Caption: top of the list by performing an incremental enrichment analysis (Methods, see Supplementary Data 4–**5**)  Supplementary Data 5 Gene ontologies of brain disorder risk genes based on cMAGMA
Genes (7): ARL2, CCNE2, GH1, INPP5B, MICAL3, PET117, ZNF296

Column: NIHMS1554664-supplement-Sup_DataSet_5.xlsx-GO_MS-Unnamed_454
Caption: top of the list by performing an incremental enrichment analysis (Methods, see Supplementary Data 4–**5**)  Supplementary Data 5 Gene ontologies of brain disorder risk genes based on cMAGMA
Genes (7): FSHR, GPX1, IFT54, MRPS6, MUSTN1, PPP1CB, PTPN2

Column: NIHMS1554664-supplement-Sup_DataSet_5.xlsx-GO_MS-Unnamed_455
Caption: top of the list by performing an incremental enrichment analysis (Methods, see Supplementary Data 4–**5**)  Supplementary Data 5 Gene ontologies of brain disorder risk genes based on cMAGMA
Genes (6): COX19, PAQR8, PHACTR4, RPS29, TOM1L2, TWF2

Column: NIHMS1554664-supplement-Sup_DataSet_5.xlsx-GO_MS-Unnamed_456
Caption: top of the list by performing an incremental enrichment analysis (Methods, see Supplementary Data 4–**5**)  Supplementary Data 5 Gene ontologies of brain disorder risk genes based on cMAGMA
Genes (6): ATP5MF, BMPR2, EIF5AL1, ITGA1, PYGO1, SFN

Column: NIHMS1554664-supplement-Sup_DataSet_5.xlsx-GO_MS-Unnamed_457
Caption: top of the list by performing an incremental enrichment analysis (Methods, see Supplementary Data 4–**5**)  Supplementary Data 5 Gene ontologies of brain disorder risk genes based on cMAGMA
Genes (6): ATP5PO, CDK5R1, CHMP1B, IFITM5, KRT9, TSPAN4

Column: NIHMS1554664-supplement-Sup_DataSet_5.xlsx-GO_MS-Unnamed_458
Caption: top of the list by performing an incremental enrichment analysis (Methods, see Supplementary Data 4–**5**)  Supplementary Data 5 Gene ontologies of brain disorder risk genes based on cMAGMA
Genes (6): AJM1, MROH2B, MRPL46, MTFP1, SMCR8, TRIM71

Column: NIHMS1554664-supplement-Sup_DataSet_5.xlsx-GO_MS-Unnamed_459
Caption: top of the list by performing an incremental enrichment analysis (Methods, see Supplementary Data 4–**5**)  Supplementary Data 5 Gene ontologies of brain disorder risk genes based on cMAGMA
Genes (6): ALKBH6, BCL2L1, CEBPA, HNRNPA0, MFRP, MRPL12

Column: NIHMS1554664-supplement-Sup_DataSet_5.xlsx-GO_MS-Unnamed_461
Caption: top of the list by performing an incremental enrichment analysis (Methods, see Supplementary Data 4–**5**)  Supplementary Data 5 Gene ontologies of brain disorder risk genes based on cMAGMA
Genes (5): BCL2, CD28, CEBPA, SCARF2, SMIM20

Column: NIHMS1554664-supplement-Sup_DataSet_5.xlsx-GO_MS-Unnamed_462
Caption: top of the list by performing an incremental enrichment analysis (Methods, see Supplementary Data 4–**5**)  Supplementary Data 5 Gene ontologies of brain disorder risk genes based on cMAGMA
Genes (5): CHCHD10, FIZ1, FMN1, PDCD6, SLC9C1

Column: NIHMS1554664-supplement-Sup_DataSet_5.xlsx-GO_MS-Unnamed_463
Caption: top of the list by performing an incremental enrichment analysis (Methods, see Supplementary Data 4–**5**)  Supplementary Data 5 Gene ontologies of brain disorder risk genes based on cMAGMA
Genes (5): COA8, HCLS1, LYN, PDE3A, PRKDC

Column: NIHMS1554664-supplement-Sup_DataSet_5.xlsx-GO_MS-Unnamed_464
Caption: top of the list by performing an incremental enrichment analysis (Methods, see Supplementary Data 4–**5**)  Supplementary Data 5 Gene ontologies of brain disorder risk genes based on cMAGMA
Genes (5): BRK1, ITGB3, OVOL1, PAK2, POLG2

Column: NIHMS1554664-supplement-Sup_DataSet_5.xlsx-GO_PD-intersection
Caption: top of the list by performing an incremental enrichment analysis (Methods, see Supplementary Data 4–**5**)  Supplementary Data 5 Gene ontologies of brain disorder risk genes based on cMAGMA
Genes (212): AASS, ABCA7, ABHD5, ACO2, ACVR1, ADNP, AK2, AKAP8L, ALS2, ANLN, AOC1, AP2B1, ARHGAP33, ARID4A, ASB1, ATG5, ATP1A2, ATXN7L3, BAD, BAIAP2L1, BAIAP3, BAZ1B, BCAT1, BIRC3, BMAL2, BST1, CALCR, CC2D2A, CCR6, CD38, CD74, CDC42, CDHR2, CELSR3, CFLAR, COPS2, COPZ2, COX10, COX15, CRY1, CST4, CUL3, CX3CL1, CYTH3, DCUN1D1, DEPDC1B, DERA, DGKQ, DKK3, DLG1, DMC1, DNAJA1, DPM1, DSG2, DVL2, DYRK1A, ELOVL5, ENPP4, ERCC8, EXOC5, FBXL3, FCGR2B, FGFR1, FGR, FKBP4, FYN, GAB2, GAL, GCH1, GCLC, GIPR, GNAI3, GPR87, GUCA1A, HGF, HSD3B7, HSPA5, HSPB6, IFNA6, IFNG, IFT88, IGF1, IGSF9B, IP6K2, ISL1, ITGA2B, ITGA3, ITGAL, JADE2, JAK2, KAT8, KCNQ1, KDM1A, KITLG, KMT2E, LAP3, LASP1, LMF1, LTF, LZTS3, M6PR, MAD1L1, MAP2K3, MARK4, MAVS, MBD3, MCUR1, MDH1, MEOX1, MGST1, MTA3, MTMR2, MYCBP2, MYH13, MYO3B, NDUFAB1, NEURL1, NHERF2, NISCH, NMU, NOP14, NR1H4, NR2E1, NSF, NSUN2, NTHL1, NUCKS1, OSBPL3, OSBPL7, P2RX7, PABPC1, PAFAH1B1, PARP3, PAX2, PDK2, PDK4, PGS1, PHF23, PI4K2B, PIK3C2A, PKD1, PMPCB, PNKP, POLR2J, PON1, PPP1R12A, PPP1R15A, PPP5C, PRKACA, PRKAR2B, PRKCZ, PRSS3, PRSS8, PTBP1, RAB10, RABGAP1, RAD18, RALA, RALBP1, RANBP9, RECQL, REV3L, RFC2, RNF40, ROCK1, RRAGD, SAMD4A, SEMA3F, SETD1A, SH3YL1, SLC25A13, SLC45A4, SLC46A2, SLC4A1, SNAI2, SOX8, SPAST, SPI1, SPRTN, ST6GALNAC1, STX1B, SULT2B1, SYT7, TAC1, TAS2R8, TBL2, TCF3, TELO2, TFAP2B, TFIP11, TNC, TOP2B, TPR, TSR3, TTC19, TUBG2, TULP3, TYROBP, UPF1, USP2, UTP18, VASH1, VCL, VIM, VPS35, VTA1, WDR1, WDR62, WNK1, WNT3, XPO1, ZFYVE16

Column: NIHMS1554664-supplement-Sup_DataSet_5.xlsx-GO_PD-Unnamed_10
Caption: top of the list by performing an incremental enrichment analysis (Methods, see Supplementary Data 4–**5**)  Supplementary Data 5 Gene ontologies of brain disorder risk genes based on cMAGMA
Genes (260): ACAT1, ACOD1, ACVR1, ADGRF5, AK6, ALAS1, ALOX5, ALS2, ANAPC4, ANGPT2, AP2S1, APOA4, APOA5, ARHGAP44, ARRDC3, ASPA, ATG5, ATP1A2, ATXN7L3, AVP, BAIAP2L1, BCKDK, BST1, CALCR, CASP8, CBFB, CBL, CCAR2, CCL26, CD38, CD5L, CD6, CD74, CD79B, CDC42, CDK13, CHRD, CLASP1, CLK1, CNN2, CNOT3, CRAMP1, CRHR1, CRLS1, CROCC, CRY1, CST3, CTDP1, CX3CL1, CYLD, DAZAP1, DDX11, DLG1, DLX2, DMC1, DNAJC3, DRD4, DTNBP1, EDN1, EED, EFNA3, EHD2, EP300, ERCC8, FAS, FBL, FBXL3, FECH, FGF8, FGFRL1, FKBP4, FNDC4, FUZ, FYN, FZR1, GABARAPL2, GAL, GATA3, GNAT1, GNPTAB, GOLGA5, GPAM, GPNMB, GPR75, GTF2IRD1, H6PD, HAGH, HAS1, HAVCR2, HDAC7, HGF, HPCA, HRG, HSD17B6, HSP90AA1, HSPA5, ICAM1, IDUA, IFNA6, IFNA8, IGSF9B, ISL1, ITCH, ITGA2B, ITGA3, ITGAL, ITIH4, JMJD6, KARS1, KCNQ1, KDM1A, KDM7A, KIF1B, KLHL20, KMT2C, KPNA1, LAMC3, LASP1, LETMD1, LTF, MAP1LC3A, MAP4K4, MCUR1, MEOX1, MGRN1, MICU1, MNAT1, MPV17, MRE11, MVP, MYOC, MYOM2, NCAPD2, NISCH, NOD2, NR1H4, NSD2, NSF, NTHL1, NUAK1, NUCKS1, OAT, P2RX7, P2RY12, PAF1, PAFAH1B1, PARP12, PARP3, PDK2, PDK4, PFDN1, PGLYRP1, PGM3, PHF23, PHKG2, PHLDB1, PI4K2B, PIGQ, PIK3C2A, PIK3CB, PKD1, PKP2, PLEKHA1, PLEKHG6, PLTP, POLA2, POLD1, POLD3, POLR2B, PPP1R12A, PPP2R5B, PPP5C, PRDM1, PRLR, PRMT5, PRSS3, PSMA4, PUM2, RAB10, RAB27B, RAB32, RASGRF1, RC3H2, REST, RETSAT, REV3L, RFC1, RFC2, RGCC, RNF40, RPH3A, RSAD2, RSF1, SCARF1, SENP1, SF3B2, SH2D2A, SH3GLB1, SH3PXD2A, SIX4, SLC13A2, SLC25A3, SLC25A39, SLC2A8, SLC44A1, SLC4A7, SLC4A8, SMARCD3, SNAI2, SNCA, SPAG9, SPAST, SPI1, SPOCK2, SPTLC1, SRI, STAP1, STAU2, STBD1, STX1B, STX4, STX7, SUN2, SYNE2, SYT13, SYT7, TAB2, TAS2R10, TEAD2, TEAD3, TELO2, TFAP2B, TFRC, TG, THRAP3, TPR, TREM2, TRIT1, TSC2, TUBG2, UBE2K, UBE3C, UCN, UPB1, UQCRC1, USP14, UTP18, VCL, VPS41, VPS50, WDR37, WHRN, WNT3, XPO1, YTHDC2, ZBTB16, ZBTB4, ZFYVE16, ZPR1, ZRANB1
